Paper: PMC11979447
Source: Rummagene, which extracts columns of genes from supplementary tables. Genes are given as human symbols even where the study used another organism, and not in the table's order.

Column: main.nxml-Table_1-Gene_name
Genes (7): IL10, MMP9, STAT3, CASP3, GAPDH, VEGFA, TP53

Column: main.nxml-Table_3-Gene
Genes (6): STAT3, TP53, VEGFA, IL10, MMP9, CASP3
